Source: Rummagene, which extracts columns of genes from supplementary tables. Genes are given as human symbols even where the study used another organism, and not in the table's order.

Genes (10): SERPINB2, ITGA2B, ELANE, LTF, HLA-DQB1, ATF3, SLC6A4, LHCGR, SULT1E1, MPO
Column: btz023.nxml--Target
Caption: the general population, in accordance with the higher variability of their target (Fig. 4E). **Table 1**  The 10 most variable drug target genes and their respective drugsSULT1E1HLA-DQB1SLC6A4ITGA2BSERPINB2ATF3LHCGRLTFMPOELANE

Paper: PMC6735839
